Paper: PMC7805122
Gene lists read by software from the paper's tables and supplementary files (Rummagene). Names were converted to human gene symbols, whatever the organism studied; row order is not kept.

Column: 13053_2020_Article_164.nxml--Gene
Caption: 11 VUS’ in genes strongly associated with a risk of CRC. 57.1% (n = **2**)  Germline variants identifiedMSH3CDH1MSH6MLH1BLMRAD51CHEK2CDKN2APOLEMUTYHAPCPOLD1TP53
Genes (13): POLD1 CHEK2 CDKN2A MLH1 MSH3 BLM MSH6 POLE APC CDH1 MUTYH TP53 RAD51
